Gene lists read by software from the paper's tables and supplementary files (Rummagene). Names were converted to human gene symbols, whatever the organism studied; row order is not kept.

Genes (6): SLC18A2, GSTM5, CA2, RORB, TPH1, AGXT
Column: cancers-15-01787.nxml--Top_Genes_and_Weights
Caption: their gene weights, and final rankings were aggregated using the results of ten-fold cross-validation. **Table 3**  Significant pathways and genes for BRCACPA2CUL1IDH2CYP1A1GSTT2BFMO2FPGSSLC18A1PSAT1

Genes (8): GSTA2, PTGS2, DRD1, CPA1, ROR1, PAH, GSTA1, HAO2
Column: cancers-15-01787.nxml--Unnamed_4
Caption: their gene weights, and final rankings were aggregated using the results of ten-fold cross-validation. **Table 3**  Significant pathways and genes for BRCACPA2CUL1IDH2CYP1A1GSTT2BFMO2FPGSSLC18A1PSAT1

Genes (8): ACSL6, CHRM3, PRKAA2, GSTA1, GRIN2A, ALDOB, GSTA2, ALPL
Column: cancers-15-01787.nxml--Unnamed_6
Caption: their gene weights, and final rankings were aggregated using the results of ten-fold cross-validation. **Table 3**  Significant pathways and genes for BRCACPA2CUL1IDH2CYP1A1GSTT2BFMO2FPGSSLC18A1PSAT1

Genes (10): PRSS2, XDH, GSTA2, CREB3L3, PEX11A, RORA, UGT2B11, CDKN2A, MOCOS, PHGDH
Column: cancers-15-01787.nxml--Unnamed_8
Caption: their gene weights, and final rankings were aggregated using the results of ten-fold cross-validation. **Table 3**  Significant pathways and genes for BRCACPA2CUL1IDH2CYP1A1GSTT2BFMO2FPGSSLC18A1PSAT1

Genes (9): CUL1, FPGS, GSTT2B, FMO2, CPA2, IDH2, CYP1A1, PSAT1, SLC18A1
Column: cancers-15-01787.nxml--Unnamed_10
Caption: their gene weights, and final rankings were aggregated using the results of ten-fold cross-validation. **Table 3**  Significant pathways and genes for BRCACPA2CUL1IDH2CYP1A1GSTT2BFMO2FPGSSLC18A1PSAT1

Paper: PMC10046797
